Paper: PMC4729760
Source: Rummagene, which extracts columns of genes from supplementary tables. Genes are given as human symbols even where the study used another organism, and not in the table's order.

Column: 13205_2015_Article_351.nxml--Feature_name
Caption: Sample-wise data output varies from 8.3 to **1**  List of SNPs showing different genotypes between HC and HNBPIFA1ODAMPI3COL18A1LMNASERPINE2IGFBP2GYG1WFDC18BLA-DQB
Genes (8): BPIFA1, LMNA, PI3, SERPINE2, GYG1, ODAM, COL18A1, IGFBP2

Column: 13205_2015_351_MOESM1_ESM.xlsx-Table-2-Feature_Name
Caption: Supplementary material 1 (XLSX 64 kb)
Genes (43): IVL, TNS4, PTPRS, LMCD1, CYP4B1, CDH3, PI3, MYLK, SERPINE2, PIGR, DSC2, CLCA2, IGLL1, KRT6C, PRELP, TGM3, BPIFA1, ITGB1BP1, ODAM, CHCHD3, CA2, LMNA, WNT5B, IGFBP2, CALR, GYG1, DSC3, COL17A1, A2ML1, SLC40A1, TCHH, NCAPD2, NFE2L2, COL18A1, RCN3, LYPD3, COL4A2, KRT6B, GOLIM4, FAM111B, ALPL, MSLN, MKI67
